Paper: PMC8869923
Gene lists read by software from the paper's tables and supplementary files (Rummagene). Names were converted to human gene symbols, whatever the organism studied; row order is not kept.

Column: cancers-14-01028.nxml--Target
Caption: of CRC. The molecular action and cellular expression of relevant targets are listed in **Table 1**  The molecular action and cellular expression of targets relevant to IT in CRCPD-1PD-L1CTLA-4LAG-3TIM-3NKG2EpCAM/CD326EGFRVEGFCD133HER3HER2CD3GPA33GUCY2CCEAMutant KRASMutant TP53Angiopoietin-2METDR5EphA2MUC-1SurvivinSART3IL-2IL-12IL-11IL-6IL-1αIL-1βIL-33IFN-γSTINGCCR5
Genes (19): PROM1, MET, CCR5, SART3, ERBB3, GPA33, IL11, VEGFA, CD274, CTLA4, IL6, KLRC1, IL2, ERBB2, MUC1, GUCY2C, TNFRSF10B, EGFR, STING1
